Paper: PMC7113185
Source: Rummagene, which extracts columns of genes from supplementary tables. Genes are given as human symbols even where the study used another organism, and not in the table's order.

Column: 41379_2019_391_MOESM1_ESM.docx-0-ABL1
Caption: Rock Biotech, Guangzhou, China. The genes included in the panel are listed in Table **S1**  Supplementary Tables
Genes (38): AXL, ATR, ACVR1, ALK, ASXL2, AXIN1, BACH1, BCL2, BAP1, AKT1, BCL10, AURKA, ARID5B, AR, ACVR1B, ABL2, ATF1, B2M, BBC3, AXIN2, ARID1B, AMER1, ARID1A, AURKB, ATRX, ADGRA2, APC, BARD1, ARAF, AKT3, ARID2, ALOX12B, APCDD1, AKT2, ARFRP1, ASXL1, ATM, ANKRD11

Column: 41379_2019_391_MOESM1_ESM.docx-0-BCL2L1
Caption: Rock Biotech, Guangzhou, China. The genes included in the panel are listed in Table **S1**  Supplementary Tables
Genes (38): CDKN1B, CCND1, CDC73, BTG1, BRCA1, BCOR, BRD4, CD276, CDK4, BCL2L2, CASP8, CDK8, CALR, CDH1, CDKN1A, BCR, BRIP1, BCL2L11, CBL, BCL6, CD79B, BTK, CD79A, CDK12, CDKN1C, CBFB, BMPR1A, BLM, CCND3, BRAF, CCND2, CDKN2A, CD274, CCNE1, BCORL1, CDK6, BRCA2, CARD11

Column: 41379_2019_391_MOESM1_ESM.docx-0-CDKN2B
Caption: Rock Biotech, Guangzhou, China. The genes included in the panel are listed in Table **S1**  Supplementary Tables
Genes (37): DNMT1, CREBBP, CIC, CRBN, CHEK2, CTNNB1, CXCR4, CHD1, CTNNA1, CHD4, DIS3, CEBPA, CHUK, CHD2, DICER1, DNAJB1, CTLA4, CUL4B, DOT1L, CUL4A, DNMT3B, CRLF2, DDR2, CDKN2C, CYP17A1, CENPA, CUL3, CSF3R, DNMT3A, CRKL, CTCF, CHEK1, EED, E2F3, DCUN1D1, DAXX, CSF1R

Column: 41379_2019_391_MOESM1_ESM.docx-0-EGFL7
Caption: Rock Biotech, Guangzhou, China. The genes included in the panel are listed in Table **S1**  Supplementary Tables
Genes (37): EPHB1, FANCC, EPHA2, ELOC, EIF4E, EGFR, EP300, EZH2, ERCC5, ERBB3, FANCE, ERCC1, ERBB2, ERBB4, EIF4A2, EWSR1, ABRAXAS1, ERG, FANCM, ERCC4, EPCAM, FANCG, ERCC2, FANCL, TENT5C, FANCI, EPHA5, EPHA7, FANCA, ESR2, EPHA3, FANCF, EMSY, FANCD2, ERCC3, EIF1AX, ERRFI1

Column: 41379_2019_391_MOESM1_ESM.docx-0-FAS
Caption: Rock Biotech, Guangzhou, China. The genes included in the panel are listed in Table **S1**  Supplementary Tables
Genes (36): FGF6, GSK3B, FGF10, GNA13, FOXA1, FAT3, GRM3, FAT1, FRS2, FGFR3, FGF23, FGFR2, FGFR1, HGF, H3-3B, GABRA6, GATA4, GREM1, FBXW7, FGF7, GATA6, FYN, FGF12, H3C1, H1-2, H3-3A, GPS2, HDAC1, HDAC4, FOXL2, GID4, GSTT1, GSTM1, HDAC2, H2BC5, FCGR2B

Column: 41379_2019_391_MOESM1_ESM.docx-0-HIST1H3B
Caption: Rock Biotech, Guangzhou, China. The genes included in the panel are listed in Table **S1**  Supplementary Tables
Genes (37): H3C11, INPP4A, H3C6, IKZF1, HSP90AA1, H3C10, INHBA, HNF1B, HLA-A, IL7R, H3C8, H3C3, INSR, ICOSLG, H3C14, H3-4, ID3, HRAS, IFNGR1, H3C7, IGF1R, H3C4, IRF4, H3C13, HNF1A, INPP4B, IGF2, IKBKE, IGF1, IRF2, IDH1, IL10, HOXB13, HSD3B1, H3C12, IDH2, INHA

Column: 41379_2019_391_MOESM1_ESM.docx-0-IRS1
Caption: Rock Biotech, Guangzhou, China. The genes included in the panel are listed in Table **S1**  Supplementary Tables
Genes (35): KMT2A, MAPK1, LZTR1, IRS2, LRP1B, KEAP1, LMO1, KMT2D, MALT1, KDM5A, MAP3K1, KDM6A, JUN, KDM5C, KEL, LATS1, KLF4, LYN, JAK2, MAP2K4, MAP3K13, KIT, KMT2C, LATS2, KDR, MAP2K2, KLHL6, MAP3K3, KRAS, JAK3, JAK1, MAP3K14, MCL1, MAP2K1, MAX

Column: 41379_2019_391_MOESM1_ESM.docx-0-MDM2
Caption: Rock Biotech, Guangzhou, China. The genes included in the panel are listed in Table **S1**  Supplementary Tables
Genes (36): NBN, MYCL, NFE2L2, NEGR1, MDM4, MGA, NOTCH2, NCOR1, MLH3, MST1, NEB, NKX2-1, MED12, MEF2B, MYOD1, MSH6, MYC, MSH3, MTOR, MRE11, MET, MLH1, NF1, MYCN, MEN1, MUTYH, MYD88, NOTCH1, MITF, MST1R, NOTCH3, MSH2, NCOA3, NF2, MPL, NKX3-1

Column: 41379_2019_391_MOESM1_ESM.docx-0-NOTCH4
Caption: Rock Biotech, Guangzhou, China. The genes included in the panel are listed in Table **S1**  Supplementary Tables
Genes (36): PDCD1LG2, NPM1, NR4A3, PARP2, NTHL1, PIK3CG, PAK1, PBRM1, PAK5, PDCD1, PRKN, PDGFRB, PAK3, NTRK2, PIK3CB, NSD1, PGR, PIK3C2B, PALB2, NTRK3, NUP93, NRAS, NRG1, PIK3R2, PAX5, PIK3C3, PIK3CD, PARP4, PARP3, PIK3CA, PHOX2B, PIK3R1, NTRK1, PDK1, PIK3C2G, PARP1

Column: 41379_2019_391_MOESM1_ESM.docx-0-PIK3R3
Caption: Rock Biotech, Guangzhou, China. The genes included in the panel are listed in Table **S1**  Supplementary Tables
Genes (36): RAD52, PNRC1, PTPRT, PRSS8, RAD51, PMAIP1, PRKAR1A, PPP2R2A, PLK2, POLD1, PTPRS, POM121L12, RAD51B, PRDM1, RAD51C, PPP2R1A, RAC1, PIM1, PPP6C, PTEN, PLCG2, PREX2, PPM1D, POLE, PMS2, QKI, RAD50, PTPN11, PRKDC, RAB35, RAD21, PTCH1, RAD51D, PMS1, PTPRD, PTK2

Column: 41379_2019_391_MOESM1_ESM.docx-0-RAD54L
Caption: Rock Biotech, Guangzhou, China. The genes included in the panel are listed in Table **S1**  Supplementary Tables
Genes (37): SH2D1A, COP1, RET, SH2B3, RARA, RUNX1, RBM10, RB1, SLX4, SDHD, RNF43, RPS6KA4, RPA1, SETD2, RYBP, SDHB, SMAD2, REL, SDHA, SMAD3, RPS6KB2, RIT1, SLIT2, SF3B1, RASA1, RAF1, RHOA, RHEB, SHQ1, RPTOR, RUNX1T1, RECQL4, RANBP2, SDHAF2, RICTOR, ROS1, SDHC

Column: 41379_2019_391_MOESM1_ESM.docx-0-SMAD4
Caption: Rock Biotech, Guangzhou, China. The genes included in the panel are listed in Table **S1**  Supplementary Tables
Genes (36): SPTA1, STK11, SUZ12, STAG2, SOX2, TACC3, SRC, TCF3, SMO, TIPARP, TGFBR1, TBX3, TCF7L2, SUFU, TAF1, SNCAIP, TERT, SPEN, SYK, SMARCB1, TET2, SOX10, STAT4, SMARCD1, SOCS1, SOX9, STAT3, TGFBR2, SMARCA4, SPOP, TET1, STAT5A, SOX17, STK40, SRSF2, STAT5B

Column: 41379_2019_391_MOESM1_ESM.docx-0-TMEM127
Caption: Rock Biotech, Guangzhou, China. The genes included in the panel are listed in Table **S1**  Supplementary Tables
Genes (33): XIAP, VTCN1, VEGFA, XRCC3, TRRAP, WT1, TSC2, TNFRSF14, TNFSF11, YAP1, VEGFC, VHL, VEGFB, ZBTB2, ZNF703, WRN, TRAF2, TP53, TRAF7, CCN6, XRCC2, U2AF1, TSHR, TSC1, ZNF217, ZFHX3, TOP1, TOP2A, YES1, ZNRF3, XPO1, TNFAIP3, ZRSR2

Column: 41379_2019_391_MOESM1_ESM.docx-2-Genes
Caption: Rock Biotech, Guangzhou, China. The genes included in the panel are listed in Table **S1**  Supplementary Tables
Genes (31): DAXX, DNMT1, CREBBP, BCOR, AURKB, ATR, BRD4, CUL3, CUL4B, CHD2, DNMT3A, CHD4, CDC73, BAP1, BRCA2, AURKA, CUL4A, ATRX, ARID2, CHEK1, CTCF, BRCA1, CHD1, ARID1A, BARD1, BCORL1, ATM, ASXL2, ASXL1, CHUK, ARID1B

Column: 41379_2019_391_MOESM1_ESM.docx-2-Genes_1
Caption: Rock Biotech, Guangzhou, China. The genes included in the panel are listed in Table **S1**  Supplementary Tables
Genes (31): KDM5A, KEAP1, EED, FOXA1, KAT6A, FOXO1, HDAC2, KMT2A, EP300, NBN, HDAC4, JAK2, MST1, KMT2D, MEN1, ERBB4, IKZF1, DOT1L, ABRAXAS1, MSH6, KDM5C, KDM6A, EZH2, MGA, KMT2C, HDAC1, FOXP1, MAX, NCOA3, MDC1, DNMT3B

Column: 41379_2019_391_MOESM1_ESM.docx-2-Genes_2
Caption: Rock Biotech, Guangzhou, China. The genes included in the panel are listed in Table **S1**  Supplementary Tables
Genes (30): SMARCD1, PRDM1, SPEN, PRKDC, SMARCA4, NSD1, SETD2, TET2, NCOR1, RAD54L, RARA, RAD51, TET1, SF3B1, PBRM1, SUZ12, PARP1, TRRAP, TOP2A, RPS6KA4, ZNF217, SPOP, TAF1, NPM1, RB1, PARP3, SMARCB1, RYBP, PARP2, TP53
